Gene lists read by software from the paper's tables and supplementary files (Rummagene). Names were converted to human gene symbols, whatever the organism studied; row order is not kept.

Genes (48): CDKN2A CCM2 SDR42E1 CP COA6 LIPT2 TMEM214 DLD NLRP3 MAP2K2 DBH MAP2K1 DLST CD274 FDX1 TYR AOC3 DBT KDF1 GNG7 PDE3B LIAS COX17 DLAT COX11 ENAM LIPT1 VEGFA GCSH BSPRY WDR72 GLS ATOX1 CDC42BPG PDK1 ATP7B MTF1 NFE2L2 LOXL2 ATP7A PDHA1 PDHB COX19 SLC25A3 P3H4 CCS SOD1 PAQR5
Column: jtd-17-06-4219.nxml-Table_1-Gene_name

Paper: PMC12268794
